Paper: PMC12823420 (part 1 of 2)
Source: Rummagene, which extracts columns of genes from supplementary tables. Genes are given as human symbols even where the study used another organism, and not in the table's order.

Column: 41586_2025_9832_MOESM3_ESM.xlsx-Main-Genes
Genes (1886): AAR2, AATF, ABCB7, ABCD3, ABCF1, ABCF2, ABL1, ABT1, ACIN1, ACSL3, ACTA1, ACTB, ACTL6A, ACTR5, ACTR8, ADAR, ADNP, AFDN, AFG3L2, AGK, AGO2, AGO3, AGPAT5, AGPS, AHCTF1, AHDC1, AIFM1, AKAP17A, AKAP8, AKAP8L, ALB, ALDH18A1, ALG8, ALKBH5, ALYREF, AMOTL1, ANAPC1, ANAPC7, ANK3, ANKRD27, ANLN, ANXA2, AP2A1, AP2B1, AP2M1, API5, APOBEC3B, APOBEC3C, APOOL, AQR, ARG1, ARGLU1, ARHGEF2, ARID1A, ARID2, ARL6IP4, ASCC1, ASCC2, ASCC3, ASH2L, ASPH, ATAD2, ATAD3A, ATAD3B, ATAD5, ATF7, ATP13A1, ATP1A1, ATP1B3, ATP2A2, ATP2A3, ATP5F1A, ATP5F1B, ATP5F1C, ATP5F1D, ATP5IF1, ATP5ME, ATP5MG, ATP5MK, ATP5PB, ATP5PD, ATP5PF, ATP5PO, ATP6V1H, ATP7B, ATXN2, ATXN2L, AUP1, AURKA, AURKB, AZGP1, BABAM1, BAG2, BANF1, BARD1, BAZ1A, BAZ1B, BAZ2A, BAZ2B, BCAS2, BCCIP, BCKDK, BCL7C, BCLAF1, BCLAF3, BCOR, BCR, BEND3, BICRAL, BLM, BMS1, BOP1, BPTF, BRD3, BRD4, BRD7, BRD8, BRD9, BRIX1, BTBD9, BUB3, BUD13, BUD31, BYSL, C11orf98, C19orf47, C19orf53, C1D, C1QBP, C1orf35, C9orf78, CAAP1, CACTIN, CALM3, CALML5, CALU, CANX, CAPRIN1, CAPZA1, CAPZB, CASC3, CASP14, CASP8AP2, CBFA2T3, CBFB, CBLL1, CBX1, CBX3, CBX4, CBX5, CCAR1, CCAR2, CCDC12, CCDC127, CCDC137, CCDC47, CCDC59, CCDC71L, CCDC86, CCDC9, CCDC90B, CCNB1, CCNK, CCNL1, CCNL2, CCNT1, CCPG1, CD2BP2, CDC16, CDC20, CDC23, CDC27, CDC40, CDC42BPA, CDC45, CDC5L, CDC73, CDCA2, CDCA8, CDK1, CDK11A, CDK11B, CDK12, CDK13, CDK2, CDK7, CDK9, CDKAL1, CDKN2AIP, CDSN, CDYL, CEBPB, CEBPZ, CENATAC, CENPI, CENPL, CENPM, CENPU, CENPV, CEPT1, CERS2, CETN2, CETN3, CFAP20, CFH, CFL1, CGGBP1, CHAMP1, CHCHD3, CHD1, CHD2, CHD4, CHD6, CHD7, CHERP, CHLSN, CHMP1A, CHMP3, CHMP4A, CHMP4B, CHTOP, CISD2, CIZ1, CLASRP, CLINT1, CLK1, CLK2, CLK3, CLP1, CLPX, CLTA, CLTC, CMAS, CMTR1, COIL, COP1, COPA, COPB2, CORO1B, CORO1C, CORO2A, COX20, COXFA4, CPA4, CPEB4, CPNE7, CPSF1, CPSF2, CPSF3, CPSF4, CPSF6, CPSF7, CREB1, CRKL, CRNKL1, CRTAP, CS, CSDE1, CSN1S1, CSN2, CSNK1G3, CSNK2A1, CSNK2B, CSTA, CSTF1, CSTF2, CSTF2T, CSTF3, CTCF, CTCFL, CTNNBL1, CTNND1, CTPS2, CTR9, CTSD, CTTN, CUL1, CUL2, CUL4A, CWC15, CWC22, CWC25, CWC27, CWF19L2, CXXC5, CYC1, CYCS, DAP3, DARS1, DARS2, DAZAP1, DBT, DCAF7, DCD, DDB1, DDOST, DDX1, DDX10, DDX17, DDX18, DDX21, DDX23, DDX24, DDX27, DDX31, DDX39A, DDX39B, DDX3X, DDX41, DDX42, DDX46, DDX5, DDX50, DDX51, DDX52, DDX54, DDX55, DDX56, DECR2, DEK, DGCR8, DHCR7, DHX15, DHX16, DHX29, DHX30, DHX33, DHX35, DHX36, DHX37, DHX38, DHX57, DHX8, DHX9, DIDO1, DIMT1, DKC1, DLAT, DLST, DMAP1, DNAJA1, DNAJA2, DNAJA3, DNAJB6, DNAJC10, DNAJC11, DNAJC13, DNAJC19, DNAJC8, DNMT1, DNTTIP2, DOCK7, DOCK8, DPF2, DPM1, DROSHA, DSC1, DSG1, DSN1, DSP, DYNLL1, DYNLL2, DYRK1A, EAPP, EBNA1BP2, EBP, ECT2, EEA1, EED, EEF1A1, EEF2, EFR3A, EFTUD2, EHMT2, EIF3A, EIF3B, EIF3C, EIF3D, EIF3E, EIF3F, EIF3G, EIF3H, EIF3I, EIF3J, EIF3K, EIF3L, EIF4A3, EIF4B, EIF4E, EIF4G1, EIF6, ELAVL1, ELOB, ELOC, EMC1, EMC10, EMC2, EMC3, EMC7, EMC8, EMD, ENO1, ENY2, EP400, EPB41, EPB41L3, EPC1, EPC2, EPG5, EPRS1, ERAL1, ERCC2, ERCC3, ERCC4, ERH, ERLIN1, ERLIN2, ESCO2, ESF1, ESS2, ESYT2, ETV6, EWSR1, EXOSC1, EXOSC10, EXOSC2, EXOSC3, EXOSC4, EXOSC5, EXOSC6, EXOSC7, EXOSC8, EXOSC9, FAAP100, FABP5, FADS1, FAM120A, FAM120B, FAM133B, FAM20B, FAM32A, FAN1, FANCA, FANCB, FANCD2, FANCI, FANCM, FAR1, FARP2, FARSA, FARSB, FASTKD1, FASTKD3, FAT4, FAU, FBL, FBXO11, FBXO45, FHL3, FIP1L1, FKBP8, FLG, FLG2, FLOT1, FLOT2, FMR1, FN1, FN3K, FN3KRP, FNBP4, FNDC3B, FOXRED1, FRA10AC1, FRG1, FTSJ3, FUBP1, FUBP3, FUS, FXR1, FXR2, FYTTD1, G3BP1, G3BP2, GAB2, GADD45GIP1, GAPDH, GAR1, GATA1, GATA2, GEMIN4, GFI1B, GIGYF2, GK, GLE1, GLYR1, GMPS, GNAS, GNL2, GNL3, GNL3L, GOLGA2, GOLGA4, GPALPP1, GPATCH1, GPATCH11, GPATCH4, GPATCH8, GRB2, GRSF1, GRWD1, GTF2H1, GTF2H2, GTF2H3, GTF2I, GTF2IRD1, GTF3C1, GTF3C2, GTF3C3, GTF3C4, GTF3C5, GTPBP10, GTPBP2, GTPBP4, GTSF1, GZF1, H1-10, H1-2, H1-4, H1-5, H2AC20, H2AC21, H2AZ2, H2BC18, H2BC21, H3-7, HACD3, HADHA, HADHB, HASPIN, HBE1, HBZ, HCCS, HDAC1, HDAC2, HDGF, HDLBP, HEATR1, HECTD4, HELLS, HELZ, HEMGN, HERC2, HIC2, HIRA, HMBOX1, HMG20A, HMGA1, HNRNPA0, HNRNPA1, HNRNPA2B1, HNRNPA3, HNRNPAB, HNRNPC, HNRNPD, HNRNPDL, HNRNPF, HNRNPH1, HNRNPH2, HNRNPH3, HNRNPK, HNRNPL, HNRNPLL, HNRNPM, HNRNPR, HNRNPU, HNRNPUL1, HNRNPUL2, HOXB4, HOXB9, HP1BP3, HRNR, HS2ST1, HSD17B4, HSP90AA1, HSP90AB1, HSPA1B, HSPA5, HSPA8, HSPA9, HSPD1, HSPG2, HTATSF1, ICE2, IGF2BP1, IGF2BP2, IGF2BP3, IGF2R, IK, IKZF1, IKZF4, ILF2, ILF3, IMMP1L, IMMT, INCENP, ING3, INIP, INO80, INO80B, INO80C, INPPL1, INTS1, INTS10, INTS11, INTS12, INTS13, INTS14, INTS2, INTS3, INTS4, INTS6, INTS6L, INTS7, INTS8, INTS9, IPO5, ISY1, ITPR1, ITPR2, ITPR3, IWS1, JAK1, JUP, KAT5, KCTD10, KCTD18, KCTD20, KCTD3, KDM1A, KDM2A, KEAP1, KHDRBS1, KHSRP, KIDINS220, KIF18B, KIF20A, KIF22, KIF2A, KIF2C, KIFC1, KIN, KMT2A, KNOP1, KNSTRN, KPLCE, KPNA1, KPNA2, KPNA3, KPNA4, KPNB1, KPRP, KRI1, KRR1, KRT1, KRT10, KRT14, KRT16, KRT17, KRT18, KRT19, KRT2, KRT5, KRT6A, KRT6B, KRT77, KRT78, KRT80, KRT9, KTN1, LACTB, LANCL1, LARP1, LARP4, LARP4B, LARP7, LAS1L, LBR, LCN1, LDB1, LEMD2, LEMD3, LENG8, LEO1, LETM1, LGALS1, LIN7C, LLPH, LMAN1, LMBRD2, LMNA, LMNB1, LMNB2, LONP1, LRPPRC, LRRC59, LSG1, LSM2, LSM3, LSM4, LSM6, LSM7, LSM8, LSR, LTV1, LUC7L, LUC7L2, LUC7L3, LYAR, LYN, MACF1, MACO1, MACROH2A1, MAD2L1, MAFG, MAGEB2, MAGI1, MAGOH, MAGOHB, MAIP1, MAK16, MAN1B1, MAP4, MAP4K3, MARS1, MATR3, MAVS, MAX, MAZ, MBD1, MBOAT7, MCAT, MCCC2, MCM10, MCM2, MCM3, MCM3AP, MCM4, MCM5, MCM6, MCM7, MCRS1, MCU, MCUR1, MDK, MDN1, MECP2, MED1, MED10, MED12, MED14, MED16, MED17, MED22, MED23, MED24, MED27, MED29, MED4, MED6, MED8, MEPCE, METTL17, MFAP1, MGME1, MIB2, MICOS13, MIDEAS, MIMS2, MIOS, MIS12, MKI67, MLEC, MMGT1, MNAT1, MOV10, MPC2, MPHOSPH10, MPHOSPH6, MPHOSPH8, MPP1, MRE11, MRM3, MRPL1, MRPL10, MRPL11, MRPL12, MRPL13, MRPL14, MRPL15, MRPL16, MRPL17, MRPL18, MRPL19, MRPL2, MRPL20, MRPL21, MRPL22, MRPL24, MRPL27, MRPL28, MRPL3, MRPL30, MRPL32, MRPL35, MRPL37, MRPL38, MRPL39, MRPL4, MRPL40, MRPL41, MRPL42, MRPL43, MRPL44, MRPL45, MRPL46, MRPL47, MRPL48, MRPL49, MRPL50, MRPL53, MRPL54, MRPL55, MRPL57, MRPL58, MRPL9, MRPS10, MRPS11, MRPS12, MRPS14, MRPS15, MRPS16, MRPS17, MRPS18A, MRPS18B, MRPS18C, MRPS2, MRPS21, MRPS22, MRPS23, MRPS24, MRPS25, MRPS26, MRPS27, MRPS28, MRPS30, MRPS31, MRPS33, MRPS34, MRPS35, MRPS5, MRPS6, MRPS7, MRPS9, MRTO4, MSH2, MSH6, MSI2, MSL1, MSL3, MT-CO2, MTA2, MTCH2, MTERF3, MTFR1L, MTHFD1L, MTPAP, MTREX, MTX2, MYBBP1A, MYC, MYCBP2, MYL6, MYO18A, MYO19, MYSM1, NAP1L1, NAP1L4, NAT10, NAT14, NBN, NCBP1, NCBP2, NCBP3, NCOA5, NDC1, NDUFA13, NDUFA2, NDUFA5, NDUFA8, NDUFA9, NDUFAF4, NDUFB10, NDUFS1, NDUFS2, NDUFS3, NDUFS4, NDUFS5, NDUFS6, NDUFV1, NEDD4L, NELFE, NEMP1, NF1, NFRKB, NFX1, NFXL1, NGDN, NHP2, NIFK, NIP7, NKAP, NKAPD1, NKAPL, NKRF, NKTR, NMNAT1, NNT, NOA1, NOC2L, NOC3L, NOC4L, NOL10, NOL11, NOL12, NOL6, NOL7, NOL8, NOL9, NOLC1, NOM1, NONO, NOP10, NOP14, NOP16, NOP2, NOP53, NOP56, NOP58, NOP9, NOSIP, NOSTRIN, NPLOC4, NPM1, NR2F2, NSA2, NSD1, NSD2, NSD3, NSF, NSL1, NSMCE2, NSRP1, NSUN4, NSUN5, NUCLEOLIN, NUDT16L1, NUDT21, NUFIP2, NUMA1, NUP107, NUP133, NUP153, NUP155, NUP160, NUP188, NUP205, NUP210, NUP214, NUP35, NUP37, NUP42, NUP43, NUP50, NUP54, NUP58, NUP62, NUP85, NUP88, NUP93, NUP98, NVL, NXF1, NXT1, OMA1, OPA1, ORC1, ORC2, ORC3, ORC4, ORC5, OSBPL3, OXA1L, P3H1, P4HA1, P4HB, PABPC1, PABPC4, PABPN1, PAF1, PAK1IP1, PALM, PALS2, PAM16, PAN2, PAN3, PARK7, PARL, PARN, PARP1, PATZ1, PAX9, PAXBP1, PBRM1, PCBP1, PCBP2, PCF11, PCID2, PCMT1, PCNA, PCNP, PDCD11, PDCD6, PDCD6IP, PDCD7, PDHB, PDS5A, PDS5B, PEF1, PELO, PELP1, PES1, PEX14, PGAM5, PGRMC1, PHAX, PHB1, PHB2, PHC2, PHF10, PHF14, PHF3, PHF5A, PHF8, PHIP, PHRF1, PI4KA, PICALM, PIGG, PINX1, PKM, PKP3, PKP4, PLEC, PLG, PLK1, PLOD1, PLOD3, PLRG1, PML, PNISR, PNN, PNO1, POLDIP2, POLDIP3, POLR1A, POLR1E, POLR1F, POLR2A, POLR2B, POLR2C, POLR2D, POLR2E, POLR2H, POLR2I, POLR2J, POLR2K, POLRMT, POM121, POM121C, POP1, POP4, PPAN, PPHLN1, PPIB, PPIE, PPIG, PPIH, PPIL1, PPIL2, PPIL3, PPIL4, PPP1CA, PPP1CB, PPP1CC, PPP1R10, PPP1R9B, PPP2CA, PPP2R1A, PPWD1, PQBP1, PRAMEF17, PRC1, PRDM15, PRDX1, PRDX2, PRDX4, PRKCQ, PRKDC, PRKRA, PRMT1, PRMT5, PRP4K, PRPF19, PRPF3, PRPF31, PRPF38A, PRPF38B, PRPF4, PRPF40A, PRPF6, PRPF8, PRRC2A, PRRC2B, PRRC2C, PRSS1, PSMC1, PSMC2, PSMC4, PSMD1, PSMD13, PSME3, PSPC1, PTBP1, PTBP3, PTCD1, PTCD2, PTCD3, PTDSS1, PTPN1, PUF60, PUM1, PUM3, PWP1, PWP2, PWWP3A, PYCR2, PYGL, QKI, R3HDM1, RAB14, RAB29, RAB5C, RACK1, RAD21, RAD23B, RAD50, RAE1, RAI1, RALY, RAMAC, RAN, RANBP2, RANGAP1, RBAK, RBBP4, RBBP6, RBFOX2, RBM10, RBM12B, RBM14, RBM15, RBM15B, RBM17, RBM19, RBM22, RBM25, RBM26, RBM27, RBM28, RBM33, RBM34, RBM39, RBM42, RBM45, RBM4B, RBM5, RBM6, RBM7, RBM8A, RBMX, RBMX2, RBMXL1, RCBTB1, RCC1, RCC2, RCN2, RCOR1, RCOR3, RECQL5, REPS1, REXO4, RFC1, RFC2, RFC3, RFC4, RFC5, RGPD2, RHAG, RHOT2, RIF1, RING1, RIOX1, RIOX2, RLF, RMDN3, RMI1, RMND1, RMP24, RMP64, RNF168, RNF2, RNF213, RNMT, RNPC3, RNPS1, RP9, RPF2, RPL10, RPL10A, RPL11, RPL12, RPL13, RPL13A, RPL14, RPL15, RPL17, RPL18, RPL18A, RPL19, RPL21, RPL22, RPL22L1, RPL23, RPL23A, RPL24, RPL26, RPL26L1, RPL27, RPL27A, RPL28, RPL29, RPL3, RPL30, RPL31, RPL32, RPL34, RPL35, RPL35A, RPL36, RPL36A, RPL36AL, RPL37A, RPL38, RPL39, RPL4, RPL5, RPL6, RPL7, RPL7A, RPL7L1, RPL8, RPLP0, RPLP2, RPN1, RPN2, RPP25L, RPP30, RPP40, RPRD2, RPS10, RPS11, RPS12, RPS13, RPS14, RPS15, RPS15A, RPS16, RPS17, RPS18, RPS19, RPS19BP1, RPS2, RPS20, RPS21, RPS23, RPS24, RPS25, RPS26, RPS27, RPS27A, RPS27L, RPS28, RPS29, RPS3, RPS3A, RPS4X, RPS5, RPS6, RPS7, RPS8, RPS9, RPSA, RPTOR, RPUSD4, RRBP1, RREB1, RRP1, RRP12, RRP15, RRP1B, RRP7A, RRP8, RRP9, RRS1, RSBN1, RSBN1L, RSL1D1, RSL24D1, RSRC1, RSRC2, RTCB, RTF2, RTRAF, RUNX1, RUVBL1, RUVBL2, RXRB, S100A7, S100A8, S100A9, SAC3D1, SACK1A, SAFB, SAFB2, SAMM50, SAP18, SAP30BP, SARAF, SARNP, SART1, SART3, SCAF1, SCAF11, SCAF4, SCAF8, SCD, SCO1, SCRIB, SDAD1, SDC3, SDCBP, SDE2, SDHA, SDHB, SEC13, SEC16A, SEC23B, SEC31A, SEC61A1, SEC61B, SEC63, SEH1L, SEL1L3, SELENOS, SENP1, SENP2, SENP3, SERBP1, SERPINB12, SERPINB4, SERPINH1, SET, SETD1A, SETD2, SETX, SF1, SF3A1, SF3A2, SF3A3, SF3B1, SF3B2, SF3B3, SF3B4, SF3B5, SF3B6, SFPQ, SFSWAP, SFXN1, SFXN2, SFXN4, SGO2, SHC1, SHKBP1, SHMT2, SIAH1, SIAH2, SIPA1L1, SKI, SKIC8, SKP1, SLBP, SLC16A1, SLC1A4, SLC1A5, SLC25A1, SLC25A10, SLC25A11, SLC25A12, SLC25A13, SLC25A19, SLC25A20, SLC25A21, SLC25A22, SLC25A23, SLC25A24, SLC25A25, SLC25A3, SLC25A4, SLC25A40, SLC25A42, SLC25A5, SLC25A6, SLC2A1, SLC30A9, SLC39A7, SLC39A9, SLC7A5, SLIRP, SLTM, SLU7, SMARCA2, SMARCA4, SMARCA5, SMARCB1, SMARCC1, SMARCC2, SMARCD1, SMARCD2, SMARCE1, SMC1A, SMC2, SMC3, SMC4, SMC5, SMC6, SMCHD1, SMNDC1, SMPD4, SMU1, SNIP1, SNRNP200, SNRNP25, SNRNP27, SNRNP35, SNRNP40, SNRNP48, SNRNP70, SNRPA, SNRPA1, SNRPB, SNRPB2, SNRPC, SNRPD1, SNRPD2, SNRPD3, SNRPE, SNRPF, SNRPG, SNU13, SNW1, SNX9, SON, SORT1, SP3, SPCS2, SPCS3, SPEN, SPG7, SPIN1, SPOUT1, SPRYD3, SPTAN1, SPTBN1, SPTLC1, SRCAP, SREK1, SREK1IP1, SRFBP1, SRP14, SRP68, SRP72, SRP9, SRPK1, SRPRA, SRRM1, SRRM2, SRRT, SRSF1, SRSF10, SRSF11, SRSF2, SRSF3, SRSF4, SRSF5, SRSF6, SRSF7, SRSF8, SRSF9, SS18, SSB, SSBP1, SSBP2, SSBP3, SSBP4, SSR1, SSR3, SSR4, SSX1, SSX2IP, ST3GAL2, STAG2, STAT5B, STAU1, STAU2, STEEP1, STIM2, STING1, STK40, STOML2, STRAP, STRBP, STT3A, STT3B, STX17, STXBP3, SUB1, SUGP1, SUGP2, SUMO2, SUN1, SUN2, SUPT16H, SUPT5H, SUPT6H, SUPV3L1, SURF6, SYF2, SYMPK, SYNCRIP, TADA2B, TADA3, TAF10, TAF12, TAF15, TAF1L, TAF2, TAF4, TAF5, TAF5L, TAF6, TAF7, TAF8, TAF9B, TAL1, TARDBP, TASOR, TASOR2, TATDN2, TBL1X, TBL2, TBL3, TCERG1, TCF12, TCF20, TCF3, TCF4, TCOF1, TCP1, TECR, TENT4B, TEX10, TFAM, TFB2M, TFCP2, TFIP11, TFRC, TGFBR1, TGM2, THAP11, THAP12, THOC1, THOC2, THOC3, THOC5, THOC6, THOC7, THRAP3, THYN1, TIAL1, TIMM21, TIMM23, TIMM50, TIMMDC1, TJP1, TJP2, TK1, TM7SF2, TM9SF3, TMA16, TMCO1, TMEM126A, TMEM126B, TMEM165, TMEM201, TMEM209, TMEM214, TMEM33, TMPO, TNFAIP1, TNPO1, TNRC6A, TNRC6B, TOE1, TOMM22, TOMM40, TOP1, TOP2A, TOP2B, TOP3A, TOR1AIP1, TPM3, TPR, TPX2, TRA2A, TRA2B, TRAF7, TRAP1, TRIB3, TRIM24, TRIM25, TRIM27, TRIM28, TRIM32, TRIM35, TRIM5, TRIM59, TRIP12, TRIP4, TRMT1L, TRMT2A, TRMT61B, TRPM7, TRRAP, TRUB2, TSG101, TSLIG2, TSLIG3A, TSLIG3B, TSR1, TSSC4, TTC14, TTF1, TUBA1A, TUBB, TUBB4B, TUBB6, TUBG1, TUBGCP2, TUBGCP3, TUFM, TXN, TXNIP, TXNL4A, TYK2, U2AF1, U2AF2, U2SURP, UBA52, UBAP2L, UBP1, UBR4, UBTF, UCHL5, UFL1, UHRF1, UPF1, UQCRC1, UQCRC2, UQCRFS1, URB1, URB2, USF1, USF2, USP10, USP15, USP3, USP36, USP39, USP42, USP7, UTP11, UTP14A, UTP15, UTP18, UTP20, UTP23, VAPA, VAPB, VCP, VDAC1, VDAC2, VDAC3, VEZF1, VIM, VIRMA, VPS28, VPS4A, VPS72, VRK2, VRK3, VTN, VWA8, WBP11, WDR12, WDR18, WDR24, WDR3, WDR33, WDR36, WDR43, WDR5, WDR59, WDR75, WDR82, WDR83, WDR89, WIZ, WRAP73, WRN, WRNIP1, WTAP, WWP2, XAB2, XPC, XPO1, XPR1, XRCC5, XRCC6, XRN1, XRN2, YBX1, YBX3, YEATS4, YES1, YIPF4, YIPF5, YJU2B, YLPM1, YME1L1, YTHDC1, YTHDC2, YTHDF1, YTHDF2, YWHAB, YY1, ZBED4, ZBTB1, ZBTB11, ZBTB17, ZBTB24, ZBTB33, ZBTB38, ZBTB48, ZBTB7A, ZBTB9, ZC3H11A, ZC3H13, ZC3H14, ZC3H18, ZC3H4, ZC3H7B, ZC3HAV1, ZC3HC1, ZCCHC17, ZCCHC3, ZCCHC7, ZCCHC8, ZCCHC9, ZCRB1, ZDHHC17, ZFC3H1, ZFP62, ZFP64, ZFR, ZFX, ZGPAT, ZKSCAN8, ZMAT2, ZMAT5, ZMYM1, ZMYM2, ZMYM3, ZMYM4, ZMYND8, ZNF106, ZNF121, ZNF142, ZNF143, ZNF146, ZNF148, ZNF160, ZNF184, ZNF189, ZNF207, ZNF22, ZNF236, ZNF24, ZNF263, ZNF273, ZNF280B, ZNF280C, ZNF280D, ZNF281, ZNF317, ZNF318, ZNF319, ZNF326, ZNF335, ZNF346, ZNF384, ZNF436, ZNF445, ZNF451, ZNF460, ZNF467, ZNF48, ZNF512, ZNF544, ZNF557, ZNF566, ZNF574, ZNF587, ZNF592, ZNF615, ZNF616, ZNF622, ZNF629, ZNF638, ZNF646, ZNF655, ZNF687, ZNF695, ZNF711, ZNF740, ZNF768, ZNF770, ZNF792, ZNF800, ZNF805, ZNF830, ZNF84, ZRANB2, ZRSR2, ZSCAN25, ZSCAN29, ZYX

Column: 41586_2025_9832_MOESM4_ESM.xlsx-Buffer_Rep_1-Genes; 41586_2025_9832_MOESM4_ESM.xlsx-Buffer_Rep_2-Genes; 41586_2025_9832_MOESM4_ESM.xlsx-Buffer_Rep_3-Genes; 41586_2025_9832_MOESM4_ESM.xlsx-N-UBM_Rep_1-Genes; 41586_2025_9832_MOESM4_ESM.xlsx-N-UBM_Rep_2-Genes; and 7 more
Genes (938): ABCF1, ABCF2, ABCF3, ACACA, ACIN1, ACLY, ACSS2, ACTB, ACTL6A, ACYP2, ADAR, ADSS2, AFG2A, AFG2B, AGAP3, AHCY, AHCYL1, AIP, AKAP17A, AKAP8, AKAP8L, ALB, ALDH1A2, ALDOA, ALKBH5, AMMECR1, ANKRD28, ANLN, ANP32A, ANP32B, ANXA1, ANXA11, ANXA2, ANXA7, API5, APIP, APOBEC3B, APOBEC3C, APOD, AQR, ARF4, ARFGAP3, ARG1, ARGLU1, ARHGEF2, ARID3A, ARL1, ARL6IP4, ARPC3, ASH2L, ATG7, ATM, ATP5F1A, ATP6V1A, ATP6V1B2, ATP6V1H, ATXN10, AURKA, AZGP1, BAG2, BCAS2, BCAT1, BCLAF1, BCLAF3, BLMH, BLVRA, BRAP, BRCC3, BUB1B, BUB3, BUD13, BUD31, BZW1, C19orf47, C1orf35, C8orf33, CAAP1, CABIN1, CACTIN, CACYBP, CAD, CALCOCO1, CALML3, CALML5, CAMK2G, CAND1, CAPN1, CAPNS1, CAPZA1, CAPZA2, CAPZB, CARM1, CARS1, CASP14, CBL, CBLL1, CBS, CCAR1, CCAR2, CCDC12, CCDC9, CCNB1, CCNL1, CCNT1, CCS, CCT2, CCT3, CCT4, CCT6A, CCT7, CCT8, CD2AP, CDC40, CDC42BPA, CDC45, CDC5L, CDC73, CDK1, CDK11B, CDK2, CDK5, CDK7, CDK9, CDKN2AIP, CELF1, CELF2, CEP44, CFAP20, CFL1, CHD2, CHEK1, CHERP, CHMP1A, CHTOP, CIAO3, CIAPIN1, CKAP5, CLK4, CLP1, CMAS, CMBL, CNN1, CNN2, COASY, COIL, CORO1C, CORO2A, CPNE7, CPOX, CPPED1, CPSF1, CPSF2, CPSF3, CPSF4, CPSF6, CPSF7, CRKL, CRNKL1, CRPPA, CSE1L, CSK, CSN1S1, CSN3, CSNK1D, CSNK2A1, CSTB, CSTF1, CTNNBL1, CTNND1, CTPS1, CTPS2, CTSC, CTSD, CTTN, CTU2, CUL1, CUL5, CWC15, CWC22, CWC25, CYFIP1, CYRIB, DARS1, DAZAP1, DCAF7, DCD, DCUN1D5, DDB1, DDX1, DDX17, DDX21, DDX23, DDX39A, DDX39B, DDX3X, DDX41, DDX42, DDX46, DDX49, DDX5, DDX50, DDX52, DDX59, DEK, DENR, DHX15, DHX16, DHX35, DHX8, DHX9, DIAPH1, DIDO1, DKC1, DLGAP5, DNAAF5, DNAJA1, DNAJB6, DNAJC10, DNAJC2, DNAJC9, DNMT1, DNPEP, DNTTIP1, DOCK11, DPYSL2, DSC1, DSG1, DSP, DSTN, DUT, DYNLL1, EED, EEF1A1, EEF1G, EEF2, EFTUD2, EIF4A1, EIF4A3, EIF4E, EIF5A, EIF5B, ELAVL1, ELOB, ELP1, ELP2, ELP3, ENGASE, ENO1, EPHX2, EPRS1, ERCC2, ERCC3, ERH, ERO1A, EWSR1, EXOSC10, FAH, FAM120B, FARSB, FASN, FBL, FHL3, FHOD1, FIP1L1, FLAD1, FLG, FLG2, FLNA, FN3K, FN3KRP, FNBP4, FOXK1, FRA10AC1, FRG1, FSCN1, FUBP1, FUBP3, FUS, FXR1, FYTTD1, G6PD, GAPDH, GAPVD1, GAR1, GARS1, GART, GATAD2A, GBE1, GCLM, GEMIN5, GFPT1, GGA2, GGCT, GLOD4, GLYR1, GMDS, GMPS, GNB1L, GPATCH1, GRAP2, GRB10, GRB2, GSPT1, GSR, GTF2H2, GTF2I, GTF3C1, GTF3C2, GTF3C4, GTF3C5, GTPBP2, GTSF1, H1-10, H1-2, H1-4, H2AC21, H2AC7, H2BC13, HBE1, HCFC1, HDAC1, HDAC10, HDAC2, HDAC6, HDGF, HDHD2, HEATR1, HIC2, HIRA, HK1, HLTF, HNRNPA1, HNRNPA2B1, HNRNPA3, HNRNPC, HNRNPD, HNRNPDL, HNRNPF, HNRNPH1, HNRNPH2, HNRNPK, HNRNPL, HNRNPLL, HNRNPM, HNRNPR, HNRNPU, HNRNPUL1, HNRNPUL2, HOXB9, HP1BP3, HPRT1, HRNR, HSP90AA1, HSP90AB1, HSP90B1, HSPA14, HSPA1B, HSPA8, HSPB1, HSPH1, IDE, IK, ILF2, ILF3, ILKAP, INPP4A, INTS1, INTS4, INTS7, IPO11, IPO5, IPO7, IPO9, IRAK1, IREB2, IRF3, ISOC1, ISY1, ISYNA1, JUP, KDM2A, KDM3A, KDM3B, KDM4B, KEAP1, KHDRBS1, KHNYN, KHSRP, KIF22, KIF23, KIF2A, KIF2C, KIF4B, KIFC1, KIN, KLHDC8B, KNTC1, KPNB1, KPRP, KRT1, KRT10, KRT13, KRT14, KRT16, KRT17, KRT18, KRT19, KRT2, KRT33B, KRT5, KRT6A, KRT6B, KRT78, KRT85, KRT86, KRT9, LANCL1, LANCL2, LENG8, LGALS1, LIMS1, LMNA, LOC100653049, LRRC40, LRRC47, LUC7L2, LUC7L3, LYPLA2, MAGED2, MAGI1, MAGOH, MAP1S, MAP2K1, MAP4, MAPKAPK2, MAT2A, MATR3, MBNL1, MCM3, MCM5, MCMBP, MCTS1, METTL13, METTL2A, MFAP1, MICALL2, MIDEAS, MKI67, MKRN2, MORC3, MOV10, MPG, MPP1, MSH2, MTA2, MTHFD1, MTPN, MTREX, MVD, MYBBP1A, MYD88, NAA40, NARF, NAT10, NCBP1, NCBP2, NCBP3, NCKAP1, NCOA5, NEK9, NELFB, NFATC1, NFATC2, NFATC3, NFIC, NHP2, NIBAN1, NIT1, NKAP, NKRF, NME1, NOL6, NOLC1, NONO, NOP10, NOP56, NOP58, NOSIP, NPM1, NR2F2, NRAS, NRDC, NSUN2, NSUN5, NUBP2, NUCLEOLIN, NUDC, NUDT16L1, NUDT21, NUMA1, NUP155, OGT, OPA1, ORC1, ORC2, ORC3, ORC5, OTULIN, PABPC1, PABPC4, PABPN1, PARK7, PARP1, PARP12, PAXBP1, PBK, PBRM1, PCBP1, PCBP2, PCF11, PCID2, PCMT1, PCYT1A, PCYT2, PDCD2L, PDCD6, PDCD6IP, PDLIM5, PDS5A, PEF1, PELO, PELP1, PEPD, PFAS, PGAM5, PGLS, PGM3, PHF3, PHF5A, PHF8, PHGDH, PICALM, PITHD1, PITPNB, PKM, PKP1, PKP3, PLCB3, PLD3, PLEC, PLEKHF2, PLG, PLIN3, PLK1, PLPBP, PLRG1, PML, PNISR, PNN, POF1B, POLDIP3, POLR1F, PPA1, PPHLN1, PPIE, PPIG, PPIL1, PPIL2, PPIL4, PPME1, PPP1CA, PPP2CA, PPP2R1A, PPP6C, PPWD1, PRC1, PRDX1, PRDX2, PRDX6, PRKCQ, PRKDC, PRMT1, PRMT5, PRP4K, PRPF19, PRPF3, PRPF31, PRPF38A, PRPF38B, PRPF4, PRPF40A, PRPF6, PRPF8, PRSS1, PSIP1, PSMA1, PSMC3, PSME1, PSME2, PSME3, PSPC1, PTBP1, PTBP3, PTER, PTPN11, PUF60, PUM1, PURA, PURB, PUS1, PXN, PYGB, QKI, QRICH1, RAB3IL1, RAB8B, RACK1, RAD50, RALY, RAN, RANBP2, RARS1, RASA3, RB1, RBBP4, RBBP6, RBM10, RBM12B, RBM14, RBM15, RBM17, RBM22, RBM25, RBM26, RBM27, RBM33, RBM39, RBM4, RBM5, RBM7, RBM8A, RBMX, RBMX2, RBPJ, RCC1, RCC2, RCOR3, RECQL, RENBP, RFC1, RFC2, RFC3, RFC4, RFC5, RIF1, RNASEL, RNGTT, RNH1, RNMT, RNPEP, RNPS1, RPIA, RPL19, RPL23, RPL27, RPL3, RPL30, RPL35A, RPL4, RPL6, RPL7, RPL8, RPS10, RPS11, RPS12, RPS13, RPS15A, RPS16, RPS18, RPS19, RPS2, RPS20, RPS25, RPS3, RPS3A, RPS4X, RPS5, RPS6, RPS6KB2, RPS7, RPS8, RPS9, RPSA, RRP1B, RSBN1, RSBN1L, RSL1D1, RSRC1, RSU1, RTCA, RTCB, RTF2, RUFY1, RUNX1, RUVBL1, RUVBL2, RXRB, S100A8, S100A9, SAFB, SAFB2, SAMSN1, SAP18, SAP30BP, SART1, SCAF1, SCAF11, SDE2, SEC16A, SEC23B, SEC24C, SELENBP1, SERPINB1, SERPINB6, SERPINB9, SET, SF1, SF3A1, SF3A2, SF3A3, SF3B1, SF3B2, SF3B3, SF3B6, SFN, SFPQ, SFSWAP, SH3GL1, SHC1, SIAH1, SIN3A, SKP1, SLBP, SLTM, SLU7, SMAP1, SMARCA2, SMARCA4, SMARCA5, SMARCC1, SMARCC2, SMARCD1, SMARCD2, SMARCE1, SMC1A, SMC2, SMCHD1, SMU1, SNIP1, SNRNP200, SNRNP40, SNRNP70, SNRPA1, SNRPB, SNRPB2, SNRPD1, SNRPD2, SNRPD3, SNRPE, SNW1, SNX1, SNX5, SNX6, SNX8, SNX9, SON, SPAST, SPEN, SRBD1, SREK1, SRGAP2, SRP14, SRP68, SRP72, SRRM1, SRRM2, SRRT, SRSF1, SRSF10, SRSF11, SRSF2, SRSF3, SRSF4, SRSF5, SRSF6, SRSF7, SRSF9, STARD7, STAT3, STAT5B, STAT6, STEEP1, SUGP2, SYF2, SYMPK, SYNCRIP, TAF15, TAF1B, TAF1C, TAGLN2, TARBP1, TARDBP, TBC1D15, TBCC, TBL1X, TCERG1, TCOF1, TCP1, TDRD7, TFCP2, TFIP11, TGFB1, TGM3, THADA, THOC1, THOC2, THOC3, THOC5, THOC6, THOC7, THOP1, THRAP3, THYN1, TIPRL, TK1, TMA16, TMPO, TNPO1, TNPO2, TOE1, TOP1, TOP2B, TPM4, TPX2, TRA2A, TRA2B, TRAF2, TRIM25, TRIM28, TRIM5, TRIM65, TRIP12, TRIP13, TRIP6, TRRAP, TSG101, TSN, TTC14, TTC27, TTF2, TTK, TTLL12, TUBA1B, TUBB, TUBB2A, TUBB6, TXLNA, TXLNG, TXN, U2AF1, U2AF2, U2SURP, UBA1, UBA52, UBA6, UBE2D3, UBE2L3, UBE2M, UBLCP1, UBN2, UBTF, UBXN1, UIMC1, UPF3B, UROS, USP15, USP24, USP3, USP39, USP42, USP48, USP5, VCP, VIM, VIRMA, VPS11, VPS28, VPS37B, VWA5A, WASF2, WDR18, WDR26, WDR33, WDR36, WDR5, WDR82, WDR83, WEE1, WTAP, XAB2, XPO1, XPO5, XPO7, XPOT, XRCC5, XRCC6, XRN2, YBX1, YLPM1, YRDC, YTHDC1, YTHDC2, YTHDF2, YWHAZ, YY1, ZC3H11A, ZC3H13, ZC3H14, ZC3H18, ZC3H3, ZC3HAV1, ZC3HC1, ZCCHC8, ZFC3H1, ZFR, ZKSCAN3, ZNF326, ZNF638
